Paper: PMC12793829
Gene lists read by software from the paper's tables and supplementary files (Rummagene). Names were converted to human gene symbols, whatever the organism studied; row order is not kept.

Column: Supplementary_Data2.xlsx-附表1-Table_SII_Differential_expression_analysis_of_100_disulfidptosis-related_genes_in_cholangiocarcinoma_vs_adjacent_normal_tissues
Genes (100): AAAS, ABI2, ACTB, ACTN1, ACTN2, ACTN3, ACTN4, ANP32E, ARMC6, ATXN10, BOP1, BRK1, CAPZB, CD2AP, CHCHD3, CHD4, CNOT1, CNOT12, CYFIP1, DBN1, DECR1, DHX9, DSTN, EPAS1, FANCI, FLNA, FLNB, FLNC, GCN1, GTF2I, GYS1, HNRNPA3, HNRNPH1, HNRNPH2, HNRNPH3, HNRNPM, HNRNPU, INF2, IPO4, IPO7, IQGAP1, LRPPRC, MRPS17, MYH1, MYH10, MYH11, MYH13, MYH14, MYH2, MYH3, MYH4, MYH6, MYH7, MYH7B, MYH8, MYH9, MYL6, MYL6B, NCKAP1, NDUFA10, NDUFA11, NDUFC1, NDUFS1, NDUFS2, NLN, NSUN2, NUBPL, OXSM, PCBP1, PCBP2, PCBP3, PDLIM1, PML, PPM1F, PRC1, PRDX1, RAC1, RNH1, RPA1, RPN1, RRP1, RUFY1, SAFB, SAFB2, SAMM50, SART3, SLC2A1, SLC3A2, SLC7A11, SMPD4, SPART, SQSTM1, STRAP, TARDBP, TLN1, TLN2, TRIP6, UBASH3B, WASF2, ZHX2
